Source: Rummagene, which extracts columns of genes from supplementary tables. Genes are given as human symbols even where the study used another organism, and not in the table's order.

Genes (19): VASP, VEGFC, FLNB, LAMA3, JUN, ITGAV, PPP1CC, LAMC2, RAF1, IGF1R, MET, ITGA3, RAC1, VCL, LAMC1, PXN, AKT2, ITGB1, LAMB3
Column: oncotarget-03-1386.nxml--Gene_symbol
Caption: Focal adhesion pathway and the genes categorized to this pathway were listed in Table **6**  Downregulated genes in si-LAMB3 transfectants in the focal adhesion pathwayLAMB3VASPLAMC2JUNITGAVIGF1RITGB1RAF1VEGFCLAMC1LAMA3FLNBITGA3PXNVCLMETRAC1AKT2PPP1CC

Genes (459): H2AX, ERAP1, RALB, ADGRG1, GPR87, IL7R, PHC3, BRCC3, PRSS8, ALDH1A3, STK25, H4C11, PLAU, GNG10, IFI44, BCAT1, PORCN, ARGLU1, RCOR1, CHLSN, CDV3, DDX56, H2BC11, ANXA8L1, SERTAD1, ZCRB1, PRNP, SGK1, TOMM5, SELENOT, PLGRKT, TTC8, FTHL17, OBI1, H2BC5, VEGFC, TSR1, MT1A, TNFRSF12A, CACUL1, IGFL1, OGT, CARS2, PTPRK, RPL29, PHKA2, TSPAN3, PPP1R12C, ZNF385A, MYC, IL1RN, LIMA1, IGFBP6, EIF3J, ZMIZ2, FAM120A, MT1H, ZFP36L1, IGF2BP3, KIF1C, COL17A1, EPDR1, FGFBP1, MRPL19, ADIPOR1, DDX21, TMBIM6, MYO1B, IFITM2, GPC1, FASTKD2, IFITM3, AVPI1, SHC1, ZDHHC9, ACTN4, CTSL, IL1B, PFDN2, RHOD, ERGIC1, AK2, FAM204A, RRS1, PXN, R3HDM4, SFN, EFR3A, COMT, TMEM9B, COMMD8, FJX1, TMSB4X, MBD3, JPT1, TPM3, ENOSF1, IFIT1, PPP1CB, IFITM1, CYB561, MSN, EIF4A2, HLA-B, H2AC7, CTNNAL1, MT1X, OTUD5, CD44, IMPDH2, ZFP64, PGM1, GPX1, CMSS1, PTPRF, KCTD1, MRPL30, PUM3, CLK3, AKR1B1, CA2, H2BC9, FBLN1, HMGN2, ARL6IP4, H2BC3, ZBTB45, H4C9, GM2A, C5orf15, TBL2, FTH1, NFKB1, FAM20B, D2HGDH, RPIA, CAV1, HNRNPA3, TNNI2, B2M, MT2A, AKAP12, TLE5, PAWR, PCBP2, TGFBI, YEATS4, TNFAIP1, MT1E, H4C6, PHLDA2, SINHCAF, CD109, RNF149, C11orf68, ACADVL, LAMB3, HERPUD1, KLHL21, LDOC1, CITED4, ECI2, CCND2, PPP1CC, C1orf198, ANKRD40, NACC1, TJP2, MBD2, GALNT14, H2BC18, DHRS2, SMS, SNX13, FUNDC2, ID1, KLF10, DKK1, CYSRT1, TUBB2A, NENF, UBE2V1, LOXL2, RBM47, EGR1, TBC1D2, MEA1, ASNS, C11orf24, RESF1, MT1B, BST2, ZSWIM9, RMDN3, BPNT2, SERPINB1, S100A2, ABHD14A, ANKRD52, MEAK7, CAST, NDUFA6, CETN2, RPP25L, SYPL1, PRKRA, SLC41A3, ZC3HAV1, H2BC13, ISG15, S100A10, H2AC6, KLK5, TNFRSF25, DCBLD2, MARCKS, CNDP2, HOXA7, IRX2, TIMP1, ELOB, GNAI2, ERAP2, PPP3CB, FOSL1, FAM20C, FZD6, OXSR1, FLNB, FSTL1, UBE2H, CLMB, LASP1, TXNL4A, FXYD3, SH3GL1, VOPP1, SVBP, QSOX1, GDE1, SELENOH, IFIT3, H1-4, H2AC16, TMSB10, ATXN3, MGAT2, VAMP7, RANBP3, SLC7A5, COTL1, NUDT5, MAP2K3, SERINC3, UBTD1, OTUD1, RIN1, ANKS6, CDCA7, TXNDC5, BTBD1, COMTD1, SEC61A1, EHD2, CAV2, TFPI2, PCSK9, RAB8A, BZW2, TMX1, NF2, GOLGA5, PON2, EIF3H, SORD, EXTL3, SLC39A1, ACADM, ACTN1, COXFA4, NDRG1, H2BC15, COA8, TRIB1, DESI2, POMGNT1, SSR1, CEBPG, TNFRSF1A, H4C15, H1-2, CEBPB, SCARB1, F3, POLR3G, PPL, RTN4, ADIPOR2, RARG, H2AC8, ITM2C, EFHD2, LAMC2, ATP6V0E1, SLC3A2, ITPRIP, EBPL, ATF4, ZDHHC11B, S100A13, BLOC1S6, H2BC17, NOP56, ERLEC1, ADRB2, LRRFIP1, FABP5, NAGA, SELENOF, KIAA2013, GSKIP, AACS, COMMD1, RGS20, PPIL1, DRG2, H2BC14, ITGA3, UBE2Q2, ANKRD10, SHARPIN, LMNB1, KTN1, KCTD12, RNF6, IL13RA1, EMP1, LAD1, CAVIN1, RBM3, EGFR, RXRA, ZFP91, FOXO3, C1R, SKP1, PURB, CPNE7, LARP6, GDF15, GNB1, EIF4EBP2, MISP, OASL, REEP4, PCDH1, REEP5, COBLL1, PKN2, AHNAK, NHSL3, TNS4, TSPYL1, TOMM7, SQSTM1, KLK6, IFI27, NUMB, RPL35, PDCD6, CDC42SE2, MRPS27, TPCN1, PIR, SERP1, VAT1, DDOST, WNK3, CSTA, NDUFAF6, S100A14, GHITM, TPT1, MRPL17, DCPS, PIK3C2A, SULF2, SLC25A37, ACAT1, GPX2, H4C12, IGFBP7, COL4A2, UPP1, H4C8, HP1BP3, MANBAL, SLC16A3, TRAPPC1, PUS1, TMEM109, ADIRF, CENATAC, BCL3, C1GALT1C1, SLC38A1, ADORA2B, BLVRB, BCAP31, BIRC5, CAVIN3, CREG1, H2BC12, TSTD1, NRAS, TM9SF4, BNC1, ARPC1B, ITGB4, MID1IP1, HERC4, PLK3, SOD2, MBNL1, BAIAP2L2, RAB31, PLEKHF2, SACK1D, MT1M, ISG20, DYNLT2B, FNDC3A, FAM120C, MDFI, DSP, CORO1C, CCNH, TTC39C, EFNB1, FERMT1, SRP72, CCNI, SYTL1, OGA, PAIP2, GRB10, CLDN4, PRSS21, RNF11, MARVELD1, LARS1, ZNF462, FKBP1A, TMEM123, VASP, NETO2, ZDHHC11, GFPT1, IFIT2
Column: oncotarget-03-1386-s001.xls-SuppTable1-Unnamed_1
Caption: (log2 ratio < -0.5) in FaDu transfected with miR-218 and 831 genes in SAS (**Supplementary table 1 and 2**)

Genes (705): SGK1, PNRC1, ARL6IP4, THSD1, FRAS1, IFT172, PEX6, PML, EGFR, SLC25A37, RIPOR3, BNC1, EMP2, BCAP31, GOLM2, TXNL4A, C11orf58, PANX1, KPNB1, OGFRL1, TLE5, DEPP1, ANGPTL4, HNRNPA1L2, PTAFR, MBTPS1, TMEM212, IL7R, BRD4, ITPKC, CDC26, CYB561, C2CD3, CMTM6, PPP1R16A, FBLN1, NINJ1, HELZ2, SNX13, ABHD8, ZCCHC17, SLPI, NR2F2, AKAP12, HOXC9, PTRHD1, WIPF2, PARD3, ANXA8L1, EXTL3, UBE2V1, MT1X, CLSTN3, TGFBI, EEF1A1, FBXO32, PJA2, SYTL1, TFPI, FAM3C, EEF2, PI4K2A, HAPLN2, TRIM8, TANGO2, EDN1, NPM3, THBS2, DAZAP1, OSCP1, MON1B, CHLSN, COA1, BPNT2, ADARB1, KLF17, ZDHHC8, SERTAD1, SAP30L, NACC1, DDX17, DTX2, CPT2, VEGFC, KCTD1, GNPNAT1, EIF3H, ZNF462, IGFBP6, SINHCAF, ABLIM3, IL1RAP, RPS6KA5, IRX2, ITGBL1, CHMP4B, TMEM9B, EXT1, OGA, HOXA10, SIN3B, ELL2, SRSF11, PHC3, CDCA7L, RHOQ, IL1B, G0S2, RAB8A, ZMIZ2, PPP3CB, NBPF10, LARP6, RPS29, TTC39C, LCN2, NUMB, S100P, PROCR, PSAP, CCN5, STOM, VPS25, BZW2, SLC44A1, ZER1, ID3, CTSD, H2AX, CPNE7, BRCC3, MLLT6, HBS1L, PCBP2, BRD3OS, UBE4B, HOXD10, ZCRB1, LRWD1, SLC25A51, CLMB, TAPBP, RPL29, DYNLT2B, VAT1, MAU2, PIK3C2A, OLR1, PERP, YEATS4, ATP1B1, ACTR1A, RHBDF2, MIER3, SRGAP2, CARS2, WDR1, GNG10, RAB6A, S100A13, EWSR1, GFPT1, S100A2, H2AJ, ZNF219, IGSF9, PLP2, LRRFIP1, PFDN6, D2HGDH, MAP3K20, GNAI2, ZNF652, ECD, GOLGA7, RALGDS, FAM120A, KRTAP3-3, PPP1CC, FKBP10, ANKRD2, DNAJC7, SLC38A5, AP1S1, NFIB, UPB1, BNIP3L, KLHL21, CD99L2, KCTD12, DENND10, LIMA1, SQOR, EIF2B1, HP1BP3, ENSA, CAV2, RBM3, DDX5, ADISSP, ARGLU1, ACOT13, KCNN4, VMA21, AVPI1, TNFAIP1, POMGNT1, CEBPB, TOP2B, MRPL4, TNFRSF1A, KIAA2013, PAM, EIF4G2, CYP1B1, BBLN, RBM47, CUX1, CCNI, CHMP2B, PKD1, S100A6, PFDN2, ARLN, C5orf15, SLFN11, GNG12, RPIA, CARD19, PDAP1, SSR1, NCKAP1, NIBAN2, HSPG2, LAMTOR5, NPLOC4, CYTH3, RHPN1, ATP6V0E1, VPS13C, CDC42SE2, RNF38, MFN2, RANBP10, ASMTL, LIMCH1, PTPRK, DNAJC21, ZFP36L1, AP2A2, H1-1, TOMM5, ALDH3A2, SNX17, PRKRA, MIMS2, C1S, SRSF5, MTURN, TSR1, ARAP3, SPIRE1, ZNF385A, SRSF4, COBLL1, DESI2, FAM204A, ALKBH5, NETO2, VEGFA, CD14, DRAM1, DDX56, SUMF1, DDX21, B3GNT3, CAVIN1, MRPL19, LMNB1, IL20RB, SULF2, HMG20B, WDR48, RANBP3, SCPEP1, PNPLA8, CST6, SLC49A4, LTBP3, RPL39, SYT12, DIO2, MBD2, SFPQ, HIBADH, COMMD8, SURF2, TSTD1, OXSR1, PRR7, CSRP2, COL16A1, EHD2, IGF2BP3, GHITM, ERP27, ALG3, ABTB1, CAV1, TPP1, VSIR, GPRC5A, SELENOF, TMBIM6, ZFP91, ZC3HAV1, NOP14, BBX, FRMD6, TCF3, AIF1L, MT1E, ELF3, HCAR3, RPL35, TPBG, BLOC1S6, GPR87, TCTN1, STAT2, FABP5, DENND4C, PLAG1, MTMR1, NUAK1, ITPR2, CNOT7, GDF15, MAP2K3, ZFAT, SCAF11, SPPL2A, SKIC3, EPS8L2, AJUBA, ALCAM, SPATA33, CDKN2A, TMEM107, PTPRF, COL5A2, MZF1, PPP1R10, GABRE, AK2, PRSS8, RRP36, HIVEP2, TPCN1, CETN2, ZNF655, IRS2, SLC38A1, TTC5, FERMT1, REXO2, GDE1, FBLN2, HNRNPA1, TMEM50A, IFIT2, UBTD1, AP4E1, FAM20B, KRT15, ADIPOR1, TINAGL1, MGAT1, MEGF8, FTHL17, ID1, PON2, FSTL1, SYPL1, ITGA3, KMT2C, TMX1, ANKRD52, TLCD5, SORL1, SSU72, ILF3, ZSWIM9, GNG11, PSCA, CD47, FOXO3, UCN2, SOCS4, PLOD2, SGK3, TRAPPC1, BAX, CKMT1A, NAMPT, NFE2L1, MGST2, STK11IP, ABHD14A, DST, PPP1R12C, SACK1H, NDST1, S100A7, SLC39A7, CREG1, ADGRA3, CBX1, TENM2, LITAF, ALPP, OGT, C1R, R3HDM2, NFKB1, TEAD1, KMT2E, REEP4, NANOS1, MARCKS, ALDH1A3, PPP1R13L, POU2F1, MGRN1, COPS4, NIPAL4, ERLEC1, PPP1CB, ANXA4, NOP53, LRPAP1, ACTN1, ANXA11, MBD3, HNRNPF, SBNO2, UCP3, COA8, TNFRSF10D, BAZ1B, IGFBP7, FTH1, EFR3A, LHFPL6, ZBTB45, CYSTM1, MUC1, FBRS, DCTN2, MRPL30, FAM20C, ARPC1A, PUM3, CGN, PNPLA2, DCAF16, SEC14L1, KIF1C, CCDC6, REEP5, TMSB10, LAMB3, SOD2, AFDN, RICTOR, SHROOM4, TPGS2, LAT2, MRPS27, TPM3, RPS6KA3, SERINC3, TM9SF4, PFKFB3, UBE2D3, EMP3, TSPAN3, RNF11, COL4A2, KLHL5, IQCE, OTUD1, XDH, SLC18B1, GNB1, MBNL1, SH3GL1, NDRG1, SQSTM1, COMT, DNAJC10, MTHFD1, ARPC1B, DHRS3, UPP1, PRKDC, THBS1, FN1, EGFL7, MBD6, SMS, BLVRB, CHST12, RALBP1, IGF2R, HK2, SHARPIN, CD44, RNPEPL1, CD109, C6orf62, DSP, ANKRD42, TTYH1, NHSL3, CACUL1, CLK3, ADIPOR2, VAMP2, NAGA, NAB2, ARL6IP6, NUDT5, AHNAK, CALHM2, ADGRG1, ERAP1, CCDC80, CXXC5, EXOC3, NUP98, KTN1, LAMC2, PCNP, ASS1, FGFR3, ADAM15, TMEM11, RRS1, SH3KBP1, TMEM123, STK25, DGCR2, RPL21, H1-3, ZNF395, LGALS3, UBE2H, VOPP1, PPP1R14B, F3, KCTD11, PAWR, C6orf132, BTG1, RCOR1, S100A9, FHL2, ITM2C, ATXN2, SMOC2, TJP2, MCCC1, RNF13, DEK, APOL6, TIMP1, SDF2, MEA1, CSTA, POLD3, FKBP1A, FBRSL1, PORCN, TNNI2, FXYD3, CCP110, WDR19, CD55, TXLNG, NTN4, PGLS, AKAP8, DLL1, PRAG1, EFNB1, WHAMM, MAF1, SYMPK, CST3, PDE5A, COL12A1, CASP10, PCF11, P4HA1, RNF149, ZDHHC16, DLST, OAZ2, SUZ12, TACSTD2, PTS, RIN2, IMPDH2, SFN, LTA4H, SNX12, SERPINA1, PDCD5, ZFP64, ERO1A, VGLL3, GTSF1, RNF6, SERP1, DDOST, LARP4B, MT1M, RNF220, ADIRF, AGPAT3, C1GALT1C1, PTPN11, MGAT2, HEG1, FZD6, FAM234A, TMEM109, ERRFI1, GM2A, NDUFA6, LAD1, ERBB2, CDK13, ATP6V1C1, MAL2, MSRB1, OTUD5, SCARB1, MED13, CYBRD1, USP9X, CST5, IGFBP3, ASXL2, NMT2, FNDC3A, CAST, SEC61A1, CARD6, COTL1, NF2, TMEM40, IFI16, ADRA2C, ACOX1, FXYD5, RPP25L, MANBAL, ABHD4, PDIA5, DNAJB2, SLC7A5, CCL20, C11orf24, RXRA, PDCD6, PKN2, PAIP2, MBOAT7, IFITM1, AACS, DIABLO, MYO1B, LASP1, BCL3, VPS13B, RNF135, BIRC5, HES6, RSPH3, CRIP2, LOXL2, POLR3H, TTC19, RBPJ, TOMM7, MGST3, B2M, MARF1, IDS, SURF4, CERS5, TMSB4X, FGD4
Column: oncotarget-03-1386-s001.xls-SuppTable2-Unnamed_1
Caption: (log2 ratio < -0.5) in FaDu transfected with miR-218 and 831 genes in SAS (**Supplementary table 1 and 2**)

Genes (725): DPY30, CYB5A, RUBCN, DYNLT2B, PGM1, DYNC2I2, TIMP1, EBAG9, FEZ1, EGR1, RHEB, H4C8, H2BC17, IER3, AP3S1, MRPL24, HTRA1, SPPL2A, CSNK1E, CMC2, CFL1, TOMM5, ALCAM, LAMB3, ENOPH1, H4C15, MST1R, H2BC12, CAVIN1, RAMP1, NLRX1, ANKRD11, DDX54, APLP2, DAP, RGS10, PIN1, SEC23A, R3HDM2, ITGB1, PEDS1, HSPA5, TSPAN6, POP5, SLC44A2, SLC17A5, TOLLIP, NTN1, ATOX1, DUSP6, CHUK, ORMDL2, RBPJ, ITPR3, MT-ND5, FNBP1L, INTS1, TMC5, IGFL1, SSR4, SHARPIN, CHD1L, GNB1, MBP, ENSA, CDKN2A, RAB1A, EFCAB14, TOM1, P4HA2, AP1S3, TPCN1, DNAAF10, UQCC5, CST6, PXDN, LOXL2, SNX17, PXN, PPP1R14B, LAMC2, H2BC5, BSDC1, HECA, GINS1, PRP4K, LAMA3, VMA22, H2AC7, ECI2, RPP25L, SLC5A3, SPRYD4, UPP1, ARGLU1, S100A11, AKR1A1, PIP4K2B, PHLDA2, SCAMP3, MDP1, ARPP19, PPP2R3C, H1-2, OTUD1, CPT2, TMEM127, HEBP1, ALKBH7, ENOSF1, WSB2, MT1E, H2BC9, FYTTD1, COX14, PDIA4, TCTN1, H2AC14, ADIPOR1, HDAC3, NT5DC2, ADA, H4C9, GCSH, CTSV, CAPRIN2, RNF10, AKT2, PTP4A1, USB1, GATD1, EIF4EBP2, TTBK2, ARV1, TNS4, SLC39A11, SDC4, POLD1, MRPS24, CMTM3, PDIA5, RCOR1, ELOB, POLE4, POM121, DHCR7, SYT12, PTRH1, NICOL1, ALG3, VAPB, LSM1, H2AJ, C11orf24, H2AX, ITGAV, UBE2G2, SRPRB, H2BC13, SLC20A1, TMA7, RMDN1, ECE2, MBTPS1, SGK1, LTB, COMTD1, VMA21, CITED4, PPTC7, PSMG4, GSTO1, ST3GAL1, NFIB, CMSS1, COL12A1, LGALS1, TMBIM6, COX11, PLSCR1, SIN3B, VAMP3, HSP90B1, NME3, BOLA2B, SLC41A3, E2F7, SLC12A7, MT-ND4L, VASP, BAG1, PAPOLA, PRR7, CYSRT1, BZW1, LAMTOR4, DYNLRB1, IL13RA1, TGFBR2, SLC61A1, IGF1R, KRT7, CHCHD7, PCYOX1, UBE3B, NMB, GALNT14, ITGA3, ALDH3A2, OST4, H2BC18, DUSP23, PPP2R5E, S100A2, POLR3H, DBN1, POLR3GL, TRAPPC6A, YKT6, SF3B5, S100A10, RNF11, MISP, YWHAQ, CLMB, KCNMB4, HYAL2, ARHGEF10, SUMF1, H2AC19, REXO2, RPL22, MLF1, MICALL2, YWHAH, TAX1BP3, NAA38, RAF1, PC, ABR, EMC10, JUN, H4C11, ZDHHC24, PPT1, AREG, CNN3, HACD1, RESF1, MRPL33, EAPP, ALG6, CD151, SLC39A13, PDCD2, LYPLA1, EPOP, KHSRP, MRPL13, VPS36, LARP6, VAMP7, MT2A, PTDSS2, MCRIP1, H2BC14, YBX3, NAA50, GNG5, MT1H, H2AC4, RNF135, ISOC1, ACADVL, CPNE7, NAB2, OCIAD2, POLR3G, RMI2, S100A3, ZNF219, CENPN, GUK1, GID4, H4C6, NDUFB1, NGRN, ZC2HC1A, OPA3, HES6, RNF7, PDIA6, RHBDF2, SLC7A5, VAT1, SNU13, C8orf76, LAMC1, GNG10, ITGAE, AHNAK, AGPS, MARVELD1, TMEM134, H1-0, SMIM29, MMP10, EBPL, IFRD2, TUBA1C, BAG6, UQCR11, TFPI2, CD109, ATXN3, S100A13, LACTB2, BICD2, TMEM177, NEU1, YIF1A, HAGH, LRFN4, CLPTM1L, FIRRM, ARLN, MT1X, ENTREP3, H2AC15, NGEF, TIMM8B, FAM3C, PLEK2, AGPAT1, DR1, PIM1, EPDR1, CSTA, SDCBP, LAPTM4B, GNPNAT1, ITPRID2, SLC25A39, ADGRA3, SRPK1, METTL25B, CXCL2, PSKH1, MZT2B, VEGFC, KPNA6, B3GALT6, PORCN, MED13, SDR39U1, ACSL3, IRX4, MAFG, C1QTNF6, B9D1, BNIP3L, RPA1, IL1RN, TRIM4, TRIM27, MAD2L1, DNPH1, GALNT1, PEX39, PRKCI, SELENOH, PDE8A, H2AC8, TRIB1, PLXNA3, GNE, OAT, POLM, SPTSSA, ARL1, DUS1L, LSM4, HYI, TUBB3, PTTG2, AMFR, TSPYL1, SGPL1, EMP3, ECH1, PGAP6, HAUS2, HMGA1, AP2A2, REX1BD, R3HDM4, TNFRSF21, SOD2, ERGIC1, MTFP1, C8orf82, OXSR1, VOPP1, GAA, EIF4EBP1, TOMM7, CHST12, DNLZ, SLC48A1, H2AC12, H4C12, MLLT11, RBM47, GNB2, OTUD6B, ADAMTS7, RNF26, C2CD2L, VDAC1, ZNF580, C15orf61, TMEM107, CAVIN3, CHLSN, B4GALT5, AVPI1, AMZ2, GPX4, FLNB, SUN1, VPS25, TUSC2, CDK16, COX8A, QSOX1, SKA2, ODC1, BCS1L, FBXO25, ADISSP, TMED2, C4orf46, TMEM132A, TMEM160, MEGF8, LAMTOR2, TMEM106B, AP3M2, HNRNPH3, MAP4, RGS4, SKAP2, FKBP14, C12orf57, PROSER1, DLAT, C11orf68, LDOC1, PPP1CC, GOLPH3L, H2BC3, ELOVL5, P3H2, IGFBP3, YAP1, MAP3K20, FST, SEMA3B, S100A16, CEP170B, HDGFL3, TAP2, CMC4, C1orf122, C12orf75, UBN1, MYDGF, EML4, MET, ASAH1, RAC1, ATP5MC1, PANK2, TMSB10, ID1, CD55, GNG12, WASHC5, PRSS21, MPV17, LMBRD1, MAP3K3, CTTN, NDUFAF8, SLC44A1, SCD, TMEM109, RBBP8, FADS1, REEP5, NSF, MCRIP2, KLF6, CREB3L2, DNAJC10, MSTO1, PLGRKT, SELENOW, RNPEPL1, GPAA1, ZDHHC4, DESI1, MFSD1, IL1B, AKAP12, SDHAF3, CLMN, SLC38A10, MGST3, COX20, PYCR1, RRS1, EFHD2, PRPS1, H2AC17, UQCR10, SNX4, DPM3, EI24, CD81, DESI2, COMMD6, UBTD1, FAHD2A, DNAJC21, EGFL7, GDE1, UBAC2, H2BC15, NPM3, RBKS, GAL, CSNK1G2, FKBP11, NAXE, LYSET, HMMR, IRAK1, UGGT2, SIDT2, EPN2, SEH1L, CREG1, METRNL, ALDH1A3, OXLD1, PMEPA1, BLOC1S6, RSAD1, SERINC2, S100A6, LIF, WAC, DMKN, TSTD1, NT5C, PURB, BEX2, IL1RAP, ARL6IP4, NAGA, TMSB4X, CDK10, FJX1, BLCAP, SRM, LAGE3, BOLA3, MTMR1, ANXA7, DPP7, WBP1, TCTN3, VCL, CTNNAL1, UQCC3, SCARB1, IL11, CARD10, CCDC167, SLC35H1, RPS27, PRRC2B, MT1M, EIF1, ABHD14A, TMEM138, MICOS10, MT1A, TMEM256, DCUN1D3, EXO5, HDHD2, FCGRT, CMTM6, LEPROTL1, RHOQ, SNN, NPDC1, WDR81, XYLT2, CUTA, TOMM34, TMEM41B, RNASEH2C, MIMS2, CARD19, POMGNT1, IFI27L1, AP1M2, KCTD12, PAQR6, TXNL4A, TXNDC12, PLK3, CTNNBIP1, ZBED3, GMFB, HCFC1R1, CYSTM1, MXRA7, MBD3, TMEM141, PABIR2, PPP2R2A, MT1B, WDR54, FAM86B2, METRN, F8A1, CYB5R3, FAM234A, CNOT2, PSEN2, FTHL17, COA4, PDXDC1, ARHGAP1, RAB10, ZDHHC8, TMEM205, FSTL1, SPECC1L, GPX1, RPS14, EID2, COMMD3, F8A2, ADCY3, GNG11, DEXI, MIOS, ZNF268, ELFN2, RAB7A, PYGB, DKK1, ANKRD52, FIS1, ANAPC11, FAM222B, SLC3A2, ANKS6, LEPROT, MRC2, H2AC6, AIG1, CTDSP1, RALBP1, PIGY, ARL8B, TMBIM4, CDC50A, EMC4, FAM120C, DCAF16, MEAF6, CCDC86, RNF139, KLC2, VPS28, IGFBP7, TEX30, FTH1, PXMP2, TOR2A, ASPH, HEXD, ZNF664, SDF2L1, GSTK1, NDUFB2, RABAC1, MED8, MRPL41, EFNB1, PPP3CB, CSRP1, TSPAN4, H1-4, ERH, CDS1, SEPTIN11, TMED10, TCEAL6, HIBADH, ZMIZ2, MIF, NETO2, MIGA1, TUSC3, TMEM42, TPI1, H2AC21, PSMB5
Column: oncotarget-03-1386-s001.xls-SuppTable3-Unnamed_1
Caption: (log2 ratio < -0.5) in FaDu transfected with miR-218 and 831 genes in SAS (**Supplementary table 1 and 2**)

Genes (354): MIIP, CDCA7, PLK1, VCF1, TRIB3, ABLIM1, PSMD11, HSPB1, CENPN, EPN3, FOXRED2, PRXL2A, NUP98, ISG15, VMA21, MORF4L2, TMEM167A, SCP2, TEAD4, NSMCE2, EIF2S2, EBNA1BP2, ACLY, NCOA7, STOML1, LCLAT1, IFT52, NCAPD2, AP1B1, APOL6, IFIT2, PARP10, ALYREF, NIBAN1, HSP90AA1, VDAC2, PIDD1, FUT3, PSMD6, NFIL3, DPF2, BIRC5, PALM, RFC2, MRPL10, PSMA6, TIPIN, RPL5, SPAG9, KRT15, PQBP1, PLK2, MAL2, MMADHC, TSR1, DPP9, C1orf35, NRAS, NOP53, LSM14A, CHTF8, PRRC2C, PAF1, NUCKS1, FASN, CHPF, CCNA2, SEC24C, GRAMD4, RIOK3, PDCL3, HSPA1B, BNIP3, IRF7, TKT, SNRPB2, RBM39, DCP1A, CRYZ, HOXA9, SLPI, ANP32E, DNAJB1, GSK3A, GTF3C6, IGF2BP3, TAP1, FXYD3, SLC25A12, DRG1, CAMK2G, PHAX, CDKN1B, SNRNP27, WARS1, WBP4, CCDC97, ZC3HAV1, NUP160, S100P, RNF149, WASHC2C, RBMX, ARFGAP2, HMGB2, AQP3, IFI27, TRIM56, PRSS36, EIF4B, CEP72, PRKRIP1, ZNF385A, SF3A1, KLF3, PLEKHH3, HNRNPDL, NRARP, KAT5, CLNS1A, CHORDC1, RPS25, MED21, ING3, DDAH1, ACBD5, CBX3, UBFD1, COASY, SLC71A1, NONO, OIP5, AK2, ITFG1, FNDC3A, ZMYND8, POP1, GPN2, CDT1, HAPSTR1, TICAM1, RER1, CPNE1, TEP1, F12, RAB35, MTF2, NACC2, CTPS1, UHRF1, NOP58, CCAR1, USP1, ITPRIPL2, MYLIP, TOP1MT, CDC42, NUP54, ACTR3, CCDC9, JDP2, PSAT1, AGAP3, TPM3, TOMM20, CALM3, LY6D, SNRPA1, RIPK4, HNRNPH2, IFNGR1, SEMA4C, LXN, SLC25A13, MBNL2, PHB1, SULT1A4, EPS8L1, PAK6, CDH3, CIAO2A, TYMS, SF3A3, GRB10, CYRIB, SLC25A24, TBL1XR1, SMN1, ECD, TGFBI, RILPL2, MED26, YOD1, PML, DCTN4, PSMB9, SNRPD1, DDIT4, ZNF362, RAB3GAP1, DNAJC7, SAR1A, MTHFD2, CCDC59, CAPZB, LYN, SRSF11, ATF1, LRRC47, TARS1, SLC2A1, KNSTRN, MAGOH, TNRC6C, PPL, UHMK1, COL9A3, NOB1, SERBP1, CLEC2D, CSNK2B, BSG, PSME2, LSM6, EXOSC8, AP4E1, ELAC2, CETN3, IFIT1, UQCC4, ST13, CXCL1, BRMS1, DROSHA, PCDH1, KRT19, TRIP4, TRIM47, NUP50, NMI, CD47, PLAT, EIF1AX, HADH, ADAT2, FGFR3, HSPA1A, E2F2, NDC80, SAPCD2, MT-CO1, EPB41L1, HSP90AB1, SQOR, SIGLEC16, LASP1, HNRNPD, BIRC3, SCHIP1, GNL3L, PSRC1, RPL31, SCNM1, KLF5, PLEKHF2, SNX2, RAB21, ERAP2, NFYC, ANKRD40, CASP7, H2AZ1, ARL6IP5, IREB2, CCNB1, MCM6, PPID, KATNA1, TRIM29, PACSIN1, SMC4, DLK2, CDK6, POLR3E, LRRFIP2, USP11, COPS3, ZNF770, TIMM17B, MORF4L1, HTATSF1, IFI44, UGP2, MMP1, MDK, LY6E, RBM18, GNB1L, FOXM1, TK1, STK3, NT5C3A, RTCA, MCM2, NGDN, CCDC51, LTBR, SPHK2, KRT80, SMAD3, HNRNPA3, PKMYT1, CHMP4B, DNAJA1, PPP1R12A, ESPL1, RAB5IF, TMEM9B, FUBP1, LANCL3, ATXN10, CTDSP2, OASL, MKRN1, CDCA8, GID8, PSMB10, BAG3, CHMP5, JUP, GTF2E1, PDHB, APOL2, UTP11, PHB2, HNRNPA1L2, TAOK2, TBC1D22A, CXXC5, GNA13, NOTCH3, UBE2A, ASS1, TFPT, UMPS, EXOSC9, INTS13, SOD1, TFG, ATP6V1D, BTF3L4, ELF3, TNRC6A, TDG
Column: oncotarget-03-1386-s001.xls-SuppTable4-Unnamed_1
Caption: (log2 ratio < -0.5) in FaDu transfected with miR-218 and 831 genes in SAS (**Supplementary table 1 and 2**)

Paper: PMC3717800
